Paper: PMC9850088 (part 3 of 3)
Source: Rummagene, which extracts columns of genes from supplementary tables. Genes are given as human symbols even where the study used another organism, and not in the table's order.

Column: DataSheet8.XLSX-Blood-symbol_x
Caption: Click here for additional data file
Genes (1877): RFNG, UBTD1, PIGH, BPGM, ATP5PF, KCTD12, TK1, PDGFC, TACC3, ACHE, MRFAP1, WDR26, LIPN, LANCL1, FRYL, PHAF1, MED11, GLIPR2, ZNF83, ZNF19, TYSND1, ARL11, NDOR1, CAPN5, TMEM165, MPLKIP, ERMAP, MAN1B1, IRF2BPL, RBP7, NT5DC2, NHLRC3, CRKL, PDCD10, GNB2, TP53BP1, RNF144B, MAP3K20, LHFPL6, OMA1, GRINA, CD177, SLA, E2F3, RBBP6, TRMU, CHFR, ZNF682, PHTF1, STK16, EDEM2, ORAI2, DDX31, SLC2A3, ARF1, MVP, SPINT2, ATP6V1D, CGAS, MTFR1, TXN, COX5B, TXNDC17, MICU3, H2BC12, LGALS4, NTAQ1, FYB1, ABI1, ACOX1, UQCRC1, NMRAL1, SRA1, PSMD10, VNN1, IPMK, MRPL53, NR6A1, GRN, H2BC11, KIAA0825, FKBP1A, LAMTOR1, ZNF800, MGAT4B, MPST, SP3, GTPBP1, RHPN1, MIGA1, TCEANC2, CARD19, PIP4P2, TALDO1, MAPRE1, RANBP3, DYSF, FNIP1, ECE1, THOC5, NELFE, YJU2, FOXO4, HIGD2A, NBAS, TBKBP1, HTRA1, TDP2, TSG101, GLIS2, FDFT1, LRRFIP2, NSL1, MARCHF2, MSRB1, ENPP5, STK24, ANO9, DUSP23, TPM4, PADI2, LSM10, MACROH2A1, PRDX2, BCAT1, CYSLTR1, FFAR3, SIAH2, RAB7A, ADAP1, ARG2, ZNF566, ST3GAL4, TBCCD1, NAIP, TLN1, CIC, DEFA4, PTOV1, PPP1R3D, ARID1B, STRN4, ENGASE, HADHA, AP2S1, STMP1, POR, YDJC, VIM, CIDEB, ADGRA3, COL9A3, ELOVL5, ITGAM, PGK1, ERI1, FRMD8, KIAA0586, PELI2, LOC102724594, RASSF3, DENND1A, UQCR11, LOXHD1, ARL3, SLC12A6, C9orf85, AUTS2, CEP126, HUS1, RAP2B, PRR13, CACNB1, SLC46A1, ZNF549, ARPC1B, COX11, TYROBP, METTL15, BBC3, GDE1, TULP3, GID8, ADORA2B, BRAF, KXD1, TPRG1, GNB1, GADD45B, ZNF746, TAS2R5, ADAM9, DPM1, WDTC1, PPIA, BLCAP, CBX6, IFNGR1, CNNM3, STAU1, BUB1, HERC5, C19orf38, GHITM, EGLN2, H2AC11, CASD1, DHRS7B, TRABD, IRAK3, TTC21B, SDHC, ATOX1, ATP6AP1, GFOD2, API5, STARD3NL, ZSCAN12, FCRL3, SH3PXD2B, SPTA1, ST6GALNAC4, SEPTIN1, PHC2, ANKRD13A, SMIM26, SPRY2, PDLIM1, DGCR2, PCOLCE2, CLU, RXRA, SKIC3, CTNNA1, NCOA2, PRDX5, UQCRH, TTC32, ITGB4, GGTLC2, LILRA6, EFL1, HMGCR, DNM2, BIK, SPI1, PRPF39, BCL3, DNAJC4, ZNF555, DLGAP5, LRPAP1, OGFR, YWHAG, ARHGEF17, GNG10, COPE, IGF2BP2, SNRPB, WDFY3, EIF4H, ATP11C, TRIM8, CFLAR, TLR3, SLC37A3, TAL1, SERPINB10, ZNF226, SCIN, TRIOBP, P3H1, RAB5A, CEP290, PLEKHM3, AIG1, NDEL1, CEBPD, ECSIT, IL1R1, ROPN1L, DENND11, ZNF136, PDXK, SIRPD, COG6, DOK4, AP4S1, DBNL, KIF1B, CRISP2, CHP1, TVP23C, TIGD1, NUP107, AFF4, AHSP, COPS3, H3-3B, HLCS, PPP4R2, ANXA2R, USF2, ANKMY1, CAPN1, TNNI2, SLC51A, ATOSB, OTUD6B, MAML3, LMO2, DTHD1, PTPRJ, PSMD13, ACTB, GATAD1, IRF2, IL23R, DOK3, CPLANE1, COTL1, AP4E1, CRYGS, LCN2, RETREG2, HOXA9, SLC40A1, TOR1A, RNF141, CFP, DNAJC3, ANO6, ZNF337, MRPL21, TRAF3IP3, OSCAR, SH3BP5L, JTB, TPM1, POP5, MAPKAPK2, RAB13, TMEM59, EIF4EBP3, ANKRA2, ZNF404, C1orf162, EXOSC4, ATP10A, RAB6A, GRAMD1A, UBA52, ACTG1, FASTKD1, HAGH, ZNF415, CSNK2A1, PRRT4, TTC31, TSLIG3C, ANAPC4, NAP1L1, GBE1, PPP6C, FNBP4, RPIA, BPI, IMPA2, POMGNT2, PHLDB2, KDM6A, MYO9A, CAPG, NRM, DAAM2, GPR84, MAP3K3, DENND2D, CR1, GNAI2, PRPF4, ADAMTS2, OSM, PTPN1, RAB32, C1GALT1C1, USB1, TBL1X, NLRP12, ABCB6, TLR2, TRAF5, ZNF589, AP2M1, RHAG, HK2, CYB5D2, DDX56, DSC2, GANC, ARHGEF19, CBFA2T3, LUC7L3, GRK6, PTBP2, ITGA8, NIBAN2, SOCS3, CD47, SUPT7L, ADAMTS3, SRSF5, MCTP2, CTBS, PSTPIP1, SKAP1, MAPKAPK5, PECR, TNIP2, POLR3B, GM2A, ANOS1, HERPUD1, NEK2, ZRSR2, TRPM2, ECHDC3, CNN2, SHKBP1, NECAB1, GORASP2, POLR1D, TMT1A, TLR5, CD2, PYGL, RHOA, FRAT1, TEAD3, ARRB2, PLEKHA3, CCNI, LAMTOR2, NR4A1, PDZD8, CEBPE, R3HDM4, CCDC28A, BTAF1, SLC16A6, UIMC1, FLOT1, PRMT5, NUMA1, RAD52, ELANE, RNF139, MAP3K4, MOB1B, JAML, LUC7L, PPM1B, ZDHHC21, SYTL2, GPX1, MAP2K6, TNIP1, SF3A3, ALDH3B1, ST6GALNAC3, TBXAS1, TNPO3, PPIL2, GLRX5, NKTR, CD93, TRMT11, RNH1, SPR, RUFY1, HIPK2, CLTC, CLEC2D, CYBC1, MGAM, ASB8, CDADC1, PSTPIP2, PPM1A, MIA2, CORO1C, SLC24A3, DMTF1, FAM24B, CREG1, SIDT1, LSG1, BICD2, SGIP1, EIF4G3, DNAJB11, EAF1, NETO2, CBX4, SNRNP70, DDA1, LCK, LAPTM5, EXOC6, CMTM7, RAB20, LARS1, INPP5B, DCTN4, SELPLG, ZBTB40, TUBB4B, ARG1, SELL, HSP90AA1, KLHL2, GPR141, HSD17B12, GMPR, ARHGAP24, CTDSP1, IMPDH1, MYO10, ARMH3, SLC11A1, KLF5, ZNF354B, CDC42EP3, RGPD6, TMEM267, CTSZ, ACSL1, PI4KB, MPO, OLR1, UBE4B, CTNNAL1, ERGIC3, NDST1, ISY1-RAB43, TAF8, DVL3, TMEM143, WSB2, KLC3, PRTN3, KIF3C, SNX11, ZNF808, VASP, OPLAH, EMC3, MICU1, TRIQK, SIGLEC9, AKT3, MYO7A, XCL2, TUBA4A, ZNF496, PTRHD1, MFSD8, LYL1, PGRMC1, NUBPL, ZNF552, PADI4, CLEC4E, MGAM2, KLRF1, AUNIP, RPL18, EGFL7, KCNJ15, FKBP8, ALOX5, TFB1M, FBXW5, ARPC2, C1orf226, PIERCE2, FKBP15, FTH1, XAF1, CASK, TARDBP, ACKR1, MYD88, ANXA3, SERINC2, RETN, TOR1AIP2, FLOT2, NPL, RAD23A, RAP1GAP, OAS3, IL40, MKNK2, WIPI1, PROSER1, PRMT7, SEPHS2, VDR, S1PR4, PTGS1, CAMP, ZNF787, MARCKS, LTN1, WDR36, BAG6, THEM5, FCER1G, TTYH3, EIF2AK1, GLYCTK, PIM3, PGRMC2, NSUN2, SMIM5, GSR, RAB3D, CA1, IL10RA, HK3, RTKN, RIOK2, FLII, TRIB1, CHMP4B, KPNB1, COPG1, KLHL9, RALGAPA2, H6PD, FBXL4, SETDB2, SLC25A16, FES, ORC2, MAFG, RAD23B, GPSM3, GNAQ, PRKCD, PMF1-BGLAP, UBXN1, CD200R1, TRIM24, MANSC1, EIF4EBP1, CLSPN, LZIC, TESK2, TRAF1, IL18R1, PLXDC1, F5, C5orf15, TENT5C, PPP4R3A, DUSP22, ARID3A, TTC39B, BTN3A1, IL18, CFL1, SKAP2, GPR27, SRP68, ZNHIT6, RCCD1, NDUFA1, CHIT1, TSEN34, IFI44L, RABL2B, CDC37L1, ELP4, HSF1, SUCLG1, ELOB, KMT2A, STIM2, ZFAND3, SLC26A8, SIPA1L2, ZNF281, OSBP2, RAB19, NTSR1, AGTRAP, CRK, CLIC1, NT5DC1, DOCK2, TTC14, FPR2, PLBD1, PPCS, MFSD1, CTSB, ESRRA, HSPB1, PYCR1, IL17RA, EIF1B, GYPB, TTC17, ZDHHC3, B4GALT5, MND1, TMEM117, DDX18, SMOX, TPPP3, SNCA, SLC66A2, ZNF525, KLHL18, TRAT1, PTX3, PELO, DNASE1L1, RENBP, IL11RA, OSBPL3, IL6R, TMTC3, SLC39A4, HEATR1, CANT1, ERMP1, CIITA, PLD3, ITGA9, DHX16, KDM3A, LEPROT, GLOD4, SPPL2A, SAT1, MACIR, FDXR, DVL2, NPTN, KIF4A, GNS, FIS1, S100A8, CARHSP1, SFI1, ARNT, YPEL5, ATP6AP2, HMGB2, PFKFB3, NRGN, ARMC7, GADD45A, TSC22D4, JUNB, ZNF841, GDF15, FOSL2, SSR4, ASAH1, CTDSP2, MRE11, PATL2, DCAF12, MSN, DNAJC2, EEF2, UBR7, DYRK3, CNTRL, PCBP1, GCAT, FAM110A, DHTKD1, ZNF439, FAM204A, VPS28, TMOD1, OSBPL8, WFDC1, SSB, PROK2, SBNO2, DNAJA2, ERMARD, ZIK1, CHML, JMJD6, PDIA6, NUCB1, CSK, GALNT3, ROM1, FGF13, ATP2C2, KLRD1, MCTP1, PLEKHB2, FZD5, UBL3, CD24, HECA, ARHGEF9, MOSPD3, UBE2R2, MARK2, IKZF3, SRPK1, PGF, OSBPL5, CYP1B1, GRB10, ZBED11, KDM4C, TBPL1, COQ2, HCLS1, DMXL1, FCGR1A, PDGFD, SRGAP1, MRPS25, SPTLC2, GNA15, F13A1, GLE1, GAS7, RRAGA, PHF14, ACVR2A, BSG, STAT3, SLC38A10, FAH, LRG1, ETS2, PCNX1, IFT56, CDK10, C2orf68, ZNF621, TTC39C, SELENOK, ZNF420, PRELID1, PPP6R1, CDKN3, NCF4, ALAD, LGALS3, MXI1, ATP6V0B, TDRD9, HEBP2, CTIF, ZNF382, FN3K, HPCAL1, BIRC6, ENSA, BRMS1, ZNF550, NSUN7, ZFAND6, ARHGAP29, GGT1, BTN3A3, SGMS2, ARF3, OLFM4, FSCN1, CAB39, ZXDB, PPP1R15A, ATP1B2, MSANTD2, HPD, CISD2, MIMS2, DHRS13, SLC22A15, FAM32A, LHFPL2, ZNF615, PCSK6, ICAM4, WHRN, TPP2, GDI2, SZT2, CCNA1, SRGN, SIPA1, FCAR, MCEMP1, PIGQ, TGFA, STOM, P2RX1, GTPBP8, CYB5R1, MTMR3, TBC1D8, KCTD9, ZNF467, VAPA, ZFP30, LOXL1, IFFO2, ARRDC1, TAPT1, PRDX6, SUB1, MEX3C, ELOVL3, DRAM1, MSRB2, VTI1B, MAOB, DNAJC25-GNG10, JSRP1, MCPH1, GBA1, SEC61B, SPATA2L, ZNF592, S100A4, EXOC3, PICALM, FMO4, KCNQ1, CLTB, CLTCL1, USF3, PRKAB1, TMEM120A, SPC24, RGS19, TMEM150B, TSPYL2, LRRN1, MCC, LASP1, ENO3, PPP1R3B, SLC35A2, VAPB, CR1L, BAX, ATP6V1G1, NDUFA6, EPHB4, HEMK2, CDA, PXK, BRI3, ATP9A, BRK1, FCMR, NME6, UBE2M, NT5C2, SPTSSA, SFT2D3, RPS6KA4, ICAM3, PTK2B, UBR2, JAK1, TPCN2, MKNK1, ASMTL, DEFA3, KLHL3, ADIPOR1, EVL, FOXO3, EPAS1, ZNF507, DCAF10, ZNF160, TMEM38A, DNAJB6, MSTO1, WAS, L3MBTL1, PLIN3, IDH3B, HAUS3, NQO2, GAB2, SCAF1, UROD, ARCN1, CALM3, CCDC47, MYBL1, ALDH1B1, PSMB3, JAK3, PGD, TRIM41, ATP5MG, KLRG1, AMPH, CD163, EXOSC10, ENO1, MCM8, PBX1, CEP43, NANS, VAV1, PEX1, GYPA, DAZAP2, NRDC, PINK1, HBQ1, TMC8, TACSTD2, ALPL, CCDC159, RABAC1, MAPK3, SIRPA, CD96, ZNF786, TTC3, RASA4B, DNAJC5, MARK4, BAP1, DCAF6, ICE1, THOC7, DYNLT1, JUND, STX6, HPGD, ORM1, SP140L, EPHA4, KIF22, UFD1, CEP83, ZNF654, CSF2RA, CALCOCO1, ANKRD36, ATP10D, TLR8, GET1, CRTC2, OFD1, RBM19, PNPLA1, SNX1, ANKRD33B, SMIM3, TCF12, CITED4, SIK3, LTBR, MAP2K1, MLLT1, ELL2, ACSL4, TRMT61B, IKZF2, HADHB, NCBP3, GJB6, USP32, ANKAR, CPNE2, HCFC2, ASPH, NBPF12, MARVELD1, METTL6, ZSWIM6, PSAP, DCP1A, TPST2, TREML2, CCDC82, H2BC21, KIAA0040, ATF7, SPAST, BASP1, INTS6L, CAPZB, OTUD1, SUPT4H1, ZFP36L1, GNA13, ANLN, FAT4, GTF2A2, GNG5, TYW1, OSBPL1A, ARPC5, DNAAF9, MKS1, GPR146, NBR1, BAD, BRD9, IGSF8, GMFG, MFSD11, POLR2C, EMC8, NAMPT, TOX, CMTM6, TWF2, PXN, SKA3, RBM4B, MTX1, ZYX, C1orf174, PSMD9, USP18, POP7, TSPAN4, GPER1, NARF, TRERF1, MFSD2B, SCRIB, LANCL3, PTPRB, PPP3CC, RECQL, PEAK3, HDGF, ANKRD46, MEFV, PPP1R3E, PLP2, CPD, SP2, STRADB, RCBTB2, RASA2, PIM1, KIFC2, CLIP1, HEBP1, CD1D, ALOX5AP, KCMF1, POM121, CCDC69, DPCD, SPTB, SIRT6, TIMP1, NT5M, CHPT1, ZFAND5, SELENOT, MAP2K2, PARP12, EBAG9, HMBS, CMTM3, HIPK1, TMEM127, DUSP3, VPS13A, TTLL12, CDS2, CHMP1A, UBE2J1, LMTK2, METTL14, CCDC191, TP53I13, ADAM19, SLC12A9, LIMK1, SHLD2, YBX3, GALNT14, CNOT3, ARFGAP3, MYL9, STXBP4, WBP1L, FERMT3, RAP1B, SNF8, ITGA2B, SMG6, GSN, BCL2L11, PMS1, UCP2, FBRS, RAC2, CAPN7, VIPAS39, ADM, YIPF1, SEC24D, TC2N, PGLYRP1, ASAP1, IFT20, PGS1, TMEM158, SMIM29, TMEM11, TFAM, LHX4, EID2B, NOG, THOC1, DTWD1, MMP8, THUMPD1, SH3BGRL3, UPF1, CRYL1, IMPA1, PLPPR2, TOLLIP, SORT1, MZB1, VAMP7, SQSTM1, CADM4, G6PD, PFKFB4, TBP, AREL1, SLC16A3, GSPT1, SQOR, ZDHHC12, DKK3, HCK, NAF1, TET3, ATP5F1E, PPP1CB, TIPE2, RAD21, TMEM50B, BTBD10, GON4L, ZBTB25, MAP2K3, TOM1, CBLB, ATM, JCHAIN, BRPF1, RDH10, DOHH, NCLN, PPP4C, RIC8B, HK1, MSL3, ZNF514, ALAS2, ZNF570, UBB, PPM1M, ZNF202, NUDT9, ZNF217, HDAC4, FAM151B, HEXB, AZIN1, QPCT, OAS2, SCFD1, HS2ST1, PIK3CD, GPR174, LIMA1, UBXN4, KLF1, YIPF4, RAD54L2, KRTAP10-6, PAQR3, HGF, BIN2, BCL2L13, CARF, RBM48, STAT5B, BAK1, RABEP1, C8orf88, RNF11, ZNF181, PHF12, FGFR1OP2, POFUT2, RSU1, PIK3C2A, GCLM, MLST8, MMP9, MED16, MMP25, MROH6, VSIR, MAOA, TFDP1, LATS2, CDKN2D, RTN4, BAZ1A, AP5B1, TSTD2, UBE2S, FKBP2, VNN2, COPS7A, MCFD2, AMPD3, ABCA13, ERLIN1, PGM1, SMC2, DCAF5, YIPF2, FBXO11, CD82, CRISP3, SPOUT1, CCSER2, PDZK1IP1, HELQ, OAZ1, ZNRF1, LTAP1, TCN2, TSPO, DNASE2, SLC6A8, RHD, EHD2, XRCC1, FURIN, NSD1, PLIN5, RAI2, IFT88, AGAP4, AFF2, CCNL2, THEMIS2, NBPF11, AHNAK, GOLGA4, OAF, HTRA3, CLN8, NME4, HEATR9, ARHGEF2, REEP5, HCFC1R1, GET4, COQ10B, LAMTOR5, APOBR, LBR, CCPG1, HDAC8, PACSIN2, CCDC14, CAMKMT, NECAB2, TMEM60, CYB5R4, PPP2R1A, SDR39U1, CENPC, NSMF, KAT2A, STAMBP, CPEB4, WDR75, DEFA1, COX7A2L, RNF10, CCL4L2, AGTPBP1, ZDHHC11, KIZ, VOPP1, PLXNC1, NACC2, EIF1, RAB5C, ULK3, IDI1, WAC, GNAI3, TMX4, CARD16, ZNF248, BCKDK, GAA, CD63, EMID1, RP2, NBPF20, CD276, SMARCD3, INHBA, AIF1, MFF, EHD1, KLRC4-KLRK1, TBXA2R, ZNF714, FBXL5, ATP6V0D1, RBMXL1, SAMSN1, INHBB, DDX59, ZFP3, DPP7, TIMM17B, FLAD1, SUMO3, MTSS1, FASTKD3, GPAA1, NR1H2, CHCHD2, UBE2D3, MAPKAPK3, TBC1D10B, ITFG1, FAM89B, NATD1, EIF4EBP2, XK, NFKBIL1, ANXA11, PCMT1, TRIM58, RILP, ERICH1, USP9X, GGH, TMEM184B, ST3GAL2, CKAP4, VBP1, ADGRG3, VPS50, CRISPLD2, BLOC1S1, LCMT1, BNIP3L, SH2D1A, ST6GALNAC6, UBE2F, SEMA4B, CRY1, SLC22A4, ZBTB14, ALDH4A1, XPO1, CNOT10, GCA, RAB4A, PSMD6, ATP11B, UBE2G1, EIF6, UBAP1, RYBP, LRP3, ATF6, SIRT7, LDHA, RAB33B, FAM53C, SECTM1, COX6B2, DNAJB12, TADA3, NR2E1, TMEM63B, PYCARD, HOMER3, PCED1A, SLC9D1, TRIP13, TKT, SIRPB1, GLUD1, ARHGEF37, CWF19L2, CACNA1E, EPB42, CYBA, BEX1, CA4, CCNDBP1, ZNF438, TGFBR3, CDC34, RTTN, SWI5, CDT1, KDM1A, FCGR2A, RIPOR2, KREMEN1, KIF1C, C1RL, TMCC3, TCN1, TFE3, PKM, TXK, CST7, TOP1, CDKN1B, BIN1, NOC3L, RHOG, SMS, SULT1B1, S100A12, LSP1, GSTO1, GMCL1, KPNA4, CCNJL, IL1R2, TMEM170B, PSMD4, CCT5, MBOAT2, PLAUR, CA6, TNFAIP6, VCF1, ETHE1, UFL1, STON1, PCM1, ZNF91, SUCNR1, LRRC1, DAP, HDAC9, DHRS7, VEGFC, TUBB2A, MEMO1, POLR2J, AGPAT2, TOP2B, IFNGR2, ACVR1B, MAX, SLC1A3, RNF26, MSRA, VIPR2, ZNF765, ZNF789, SIK2, TPM2, EDNRB, MKLN1, TGFB1I1, SERPINF2, SLC38A5, GAPDH, PSMA7, ZNF816, H2BC12L, RHCE, CD151, PSENEN, ATP5MJ, NEU1, CSTB, CTDSPL, ZNF773, TIMP2, LENG8, ANPEP, KCNE1, IGLL5, SELENBP1, SH3RF3, FKBP1B, NLK, EXTL2, EDEM3, ARHGDIB, BMX, TNK2, KLRC1, DYNLRB1, SLC1A5, MTPN, FBXO30, JAZF1, TMEM121B, KCNH3, PTCD3, FOXM1, TMEM175, PLEKHF2, SEC14L5, SUCLA2, ZNF442, MAU2, RAB31, RPL12, PFKFB2, CORO1A, ARAP2, LTF, THOC2, S100A11, TXNDC5, METTL9, NPAT, POLG2, EXT1, RINT1, PCBP2, NFAM1, ELF4, NXPE3, ARHGAP27, TPD52L2, PATL1, TRMT2B, SRRD, SAP30L, PLOD1, RAB3IL1, IFIT1, ACTR1A, SAP18, MBIP, ABCD4, GPR160, ATP5F1C, ABHD8, CLK2, RAB5B, STX10, GTF3C1, VAT1, CEP85L, UTS2R, EEA1, TRAPPC1, SEMA4A, APP, PRRG4, MEGF9, ULK4, CCR5, CRNKL1, B3GALT9, UVRAG, CYSTM1, MIS12, ANKRD9, ZNF211, H2AC17, RIPOR3, ROGDI, DISP1, ZNF600, PARP15, S100A9, SLC4A1, GABARAPL2, NFKB1, USP48, TMEM92, PAXX, RIOK3, CEACAM8, LTB4R, CAMKK2, ACAA1, SH3KBP1, CHORDC1, KLHDC8A, LRP10, SGTB, ZNF3, B3GNT2, PPP1CC, S100P, SRSF11, CCDC136, PDE12, ANAPC15, APMAP, CTSD, WDR35, GPAT3, ZNF227, MELK, INSC, LIMD2, OSER1, DMTN, SCYL1, SLC39A1, METTL3, IFNG, ACAD11, STK25, CD44, RANBP9, PPARG, TUBA1A, CHMP2A, MPP1, HP, SRXN1, YPEL1, CDK17, B9D2, PTCD2, GALT, VSIG4, RPS6KA1, TAB2, IRS2, RASGRP4, ZNF783, TMEM129, STK39, NLRX1, IFITM2, TRIM25, SLC35D1, RGS10, ZFP28, UAP1L1, STK26, CNEP1R1, GYPC, ISY1, MAPK14, AGO4, P2RY10, DGAT2, WDR13, MS4A6A, CLPB, KIF21A, FKBP9, PRKCH, MPHOSPH8, S100A6, NEURL4, TRAPPC14, FADD, CYP4F3, GRHPR, TMEM131, HSPA5, GUCD1, RHBDD2, CEP152, POC1B, PCGF3, FTL, GK5, UGGT1, HBD, ZRANB1, CDC42BPA, SLC30A1, CHD3, MPP7, TSPO2, TDG, TP53BP2, PURA, ZNF331, ZNF766, FKBP5, REPS1, HIP1R, ZNF84, MTRF1, SERPINB1, VILL, PLEKHA1, SAFB2, NEDD4L, POGZ, NPLOC4, BNIP2, EPC1, BLVRB, SAMD14, TMEM167A, UBL5, PNN, CEP250, RPS2, CEACAM1, MAPKBP1, CEACAM6, PLEK2, TBC1D32, NFE2, IL4R, SYVN1, TMEM67, LIMD1, OTUD5, TBC1D19, TLR4, BCL2L1, VEPH1, SEPTIN5, UBXN2B, RAB6B, KBTBD2, ACTN1, CRLF3, LMAN2, SDHD, IFRD2, KEL, CAT, GBGT1, NUMB, ABCD2, RNF149, QSOX1, UBQLN1, CORO7, C6orf120, PLIN4, RFX1

Column: DataSheet11.XLSX-51_overall_common_genes-Colon-Human_gene_ID; DataSheet11.XLSX-51_overall_common_genes-Colon-symbol_x; DataSheet11.XLSX-51_overall_common_genes-Blood-Human_gene_ID; DataSheet11.XLSX-51_overall_common_genes-Blood-symbol_x; DataSheet11.XLSX-IPA-Therapeutic-Biomarker_appli-Symbol
Caption: Click here for additional data file
Genes (51): HP, PADI4, LCN2, TACSTD2, THEMIS2, CLEC4E, IL4R, CKAP4, RASGRP4, CD44, F5, ARID3A, MCEMP1, PPP1R3B, CFP, CEBPD, PTPN1, STAT3, HK3, SLC11A1, SPI1, TLR2, SOCS3, CSF2RA, ARRB2, TNFAIP6, S100A11, C19orf38, CRISPLD2, MMP25, ITGAM, RIPOR2, SELPLG, S100A8, ADGRG3, MSN, PLAUR, TYROBP, LRG1, FPR2, ARHGAP24, ALOX5AP, PLIN5, NLRP12, FES, MEFV, OSM, NFAM1, S100A9, PROK2, JAK3

Column: DataSheet11.XLSX-Centrality_ranking-Gene_symbol
Caption: Click here for additional data file
Genes (48): SPI1, TYROBP, CSF2RA, FES, PLAUR, IL4R, ALOX5AP, OSM, TACSTD2, PLIN5, S100A8, THEMIS2, CEBPD, FPR2, CD44, S100A9, PADI4, STAT3, CFP, F5, MMP25, TNFAIP6, SOCS3, SELPLG, HK3, MCEMP1, SLC11A1, CKAP4, RIPOR2, ARRB2, MSN, MEFV, ARID3A, RASGRP4, LCN2, TLR2, PTPN1, ADGRG3, ITGAM, HP, S100A11, LRG1, JAK3, PROK2, ARHGAP24, NFAM1, CLEC4E, NLRP12

Column: DataSheet3.XLSX-Colon-Human_gene_ID
Caption: Click here for additional data file
Genes (106): LRRC32, HCK, IL18RAP, MYL11, NOD2, CCR5, SOCS1, CCL8, DAGLB, ID4, IL23R, IRF5, RASGRP1, ADCY3, SH2D4B, NXPE4, PFKFB3, CREM, STAT1, TRAF3IP3, FUT2, NUPR1, ARSI, PTPN22, REL, CALHM6, RIPK2, DSE, NCF4, HLA-DQB1, IL27, ASIC2, MMP9, VSIG8, IL12RB2, CD40, CD244, ZBTB46, TNFRSF1A, PLCG2, FCGR3A, CCR2, ANKRD33B, CCDC88B, HSD11B1, CHP2, THEMIS, CNN2, CCL11, PTPRC, GPR18, PRDM1, LAMB1, CTSW, IL33R, CCL7, PTGIR, TAGAP, SLC6A7, KIF1A, RASIP1, HOXA13, FNDC4, IL12B, ITGAL, IRGM, ITGAV, GPR65, PXYLP1, STMN3, IL10, ZAN, SLC9A4, LTF, RORC, SLAMF8, FADS2, CCL2, EFEMP2, APOBR, HMOX1, CSF2RB, OAZ3, SLC11A1, INPP5D, LY9, SLC26A3, OSMR, CARD9, CD27, IL18R1, VDR, SCNN1A, SLC15A3, LRRC2, SBNO2, TNFRSF9, IL2RA, NTN5, ZNF831, STAT4, MYRF, SNX20, MAP3K8, PLCH2, ARHGAP45

Column: DataSheet3.XLSX-Colon-Gene_name
Caption: Click here for additional data file
Genes (105): IL12B, PLCH2, TAGAP, IL23R, CCL7, PTPRC, IL12RB2, ID4, MYL11, TRAF3IP3, VDR, HLA-DQB1, GPR18, TNFRSF1A, DSE, CSF2RB, NOD2, RORC, IL18R1, LRRC32, EFEMP2, APOBR, NUPR1, REL, FNDC4, SLC26A3, INPP5D, KIF1A, NTN5, SBNO2, CALHM6, TNFRSF9, ZAN, VSIG8, IL2RA, CNN2, IL10, CARD9, CD244, FCGR3A, RASGRP1, CHP2, IL27, CCL2, SLC15A3, GPR65, CTSW, IRGM, PFKFB3, ZNF831, HMOX1, PTPN22, CREM, LY9, PXYLP1, LAMB1, NCF4, THEMIS, PTGIR, STMN3, SH2D4B, LRRC2, SLAMF8, ITGAL, CCDC88B, IRF5, RIPK2, SOCS1, SLC11A1, OSMR, FADS2, HOXA13, IL33R, ITGAV, SCNN1A, STAT4, ADCY3, ZBTB46, MMP9, ARSI, PLCG2, MAP3K8, CCR5, STAT1, CD27, LTF, SLC9A4, SNX20, RASIP1, IL18RAP, DAGLB, CD40, CCL8, MYRF, ASIC2, OAZ3, SLC6A7, PRDM1, HSD11B1, HCK, FUT2, CCL11, ANKRD33B, NXPE4, CCR2

Column: DataSheet3.XLSX-Blood-Human_gene_ID
Caption: Click here for additional data file
Genes (29): SBNO2, CCND3, CAMK2G, SLC15A3, SLC11A1, HMOX1, CARD9, CHP1, ACTN1, GNB2, IL18RAP, GALC, FOSL2, FCGR3A, RPS6KA2, TNFRSF1A, CD244, GCA, ITGAL, STAT3, CSF2RB, APOBR, TRIB1, LTBR, GPR35, DGKH, NOTCH2, ANKRD33B, NCF4

Column: DataSheet3.XLSX-Blood-Gene_name
Caption: Click here for additional data file
Genes (28): SBNO2, SLC15A3, CCND3, CHP1, CSF2RB, ITGAL, GALC, GPR35, TRIB1, ACTN1, ANKRD33B, SLC11A1, NOTCH2, RPS6KA2, TNFRSF1A, GNB2, FCGR3A, FOSL2, CARD9, IL18RAP, APOBR, DGKH, CAMK2G, GCA, HMOX1, CD244, NCF4, STAT3

Column: DataSheet3.XLSX-Common-Human_gene_ID; DataSheet3.XLSX-Common-Gene_name
Caption: Click here for additional data file
Genes (14): SBNO2, CD244, HMOX1, TNFRSF1A, CARD9, ANKRD33B, IL18RAP, ITGAL, APOBR, FCGR3A, CSF2RB, NCF4, SLC15A3, SLC11A1
